Paper: PMC7425605
Gene lists read by software from the paper's tables and supplementary files (Rummagene). Names were converted to human gene symbols, whatever the organism studied; row order is not kept.

Column: 12964_2020_624_MOESM2_ESM.docx-0-AKT3
Caption: (Fig. 1c). The SA-genes targeted by dysregulated miRNAs are detailed in Supplementary Material (Table **1s**)  Additional file 1: Table S1
Genes (16): E2F3 CCND3 CHEK1 CAPN2 BTRC E2F5 CDKN1A CDK6 CCND1 CCND2 CALM3 CALM1 CCNE2 ATM CALML4 CCNB3

Column: 12964_2020_624_MOESM2_ESM.docx-0-ETS1
Caption: (Fig. 1c). The SA-genes targeted by dysregulated miRNAs are detailed in Supplementary Material (Table **1s**)  Additional file 1: Table S1
Genes (16): KRAS LIN54 ITPR2 HUS1 LIN52 MAPK14 MAPK3 HIPK3 HLA-A IGFBP3 FOXO3 MAPK1 FOXM1 FOXO1 MAP2K6 FBXW11

Column: 12964_2020_624_MOESM2_ESM.docx-0-MDM2
Caption: (Fig. 1c). The SA-genes targeted by dysregulated miRNAs are detailed in Supplementary Material (Table **1s**)  Additional file 1: Table S1
Genes (16): PPP3CC RAD1 NRAS NFATC2 PIK3R3 PPP3CA PPP1CC PPP3CB PPP3R2 PIK3R1 RAD50 PPP1CB PIK3CB MTOR PIK3CA PTEN

Column: 12964_2020_624_MOESM2_ESM.docx-0-RB1
Caption: (Fig. 1c). The SA-genes targeted by dysregulated miRNAs are detailed in Supplementary Material (Table **1s**)  Additional file 1: Table S1
Genes (16): TGFB2 TGFBR1 SLC25A5 TSC1 RBBP4 ZFP36L1 ZFP36L2 SERPINE1 TRPM7 SMAD2 RHEB TP53 SIRT1 RBL1 TGFBR2 TGFB1

Column: 12964_2020_624_MOESM3_ESM.docx-0-AKT1
Caption: by dysregulated miRNAs in human subjects with MetS are listed in Supplementary Material (Table **2s**)  Additional file 2: Table S2
Genes (19): BTRC CALM2 CCND2 CCNB1 AKT3 CACNA1D CALM3 CCND3 CCNA2 CALML4 CALM1 CCNE2 ATM AKT2 CDK1 CAPN1 CALML5 CCND1 CDK2

Column: 12964_2020_624_MOESM3_ESM.docx-0-CDK4
Caption: by dysregulated miRNAs in human subjects with MetS are listed in Supplementary Material (Table **2s**)  Additional file 2: Table S2
Genes (19): CHEK1 E2F3 E2F5 ETS1 E2F1 FOXO1 FOXO3 EIF4EBP2 CDK7 GATA4 E2F2 GADD45G CDKN2B FOXO4 FBXW11 E2F4 CDK6 EIF4EBP1 CDKN1A

Column: 12964_2020_624_MOESM3_ESM.docx-0-GATA5
Caption: by dysregulated miRNAs in human subjects with MetS are listed in Supplementary Material (Table **2s**)  Additional file 2: Table S2
Genes (15): HUS1 HLA-A HIPK1 ITPR1 LIN54 HIPK2 HIPK4 HLA-E LIN52 KRAS ITPR2 IL1A HIPK3 HLA-F IGFBP3

Column: 12964_2020_624_MOESM3_ESM.docx-0-LIN9
Caption: by dysregulated miRNAs in human subjects with MetS are listed in Supplementary Material (Table **2s**)  Additional file 2: Table S2
Genes (17): MAPK14 MCU MAPK11 MAPK1 MAP2K1 MAP2K4 MAP2K7 NBN NFATC2 NFATC3 MAP2K6 MAPK12 MAP2K2 MAP2K3 MAPK13 MRAS MDM2

Column: 12964_2020_624_MOESM3_ESM.docx-0-NFATC4
Caption: by dysregulated miRNAs in human subjects with MetS are listed in Supplementary Material (Table **2s**)  Additional file 2: Table S2
Genes (19): PIK3CB PPID PPP3R2 PIK3R2 PPP3R1 RAD50 PIK3CD RAD1 PIK3R3 PPP1CC RAD9B PTEN PIK3R1 PPP3CB NRAS RAD9A PIK3CA RAD51 PPP1CB

Column: 12964_2020_624_MOESM3_ESM.docx-0-RAF1
Caption: by dysregulated miRNAs in human subjects with MetS are listed in Supplementary Material (Table **2s**)  Additional file 2: Table S2
Genes (19): SQSTM1 SMAD4 SLC25A4 RBBP5 TGFB2 TGFB3 RELA SMAD2 TGFBR1 SLC25A6 TGFBR2 SIRT1 SMAD3 RBL2 RRAS2 RBBP4 LEFTY2 RBL1 SERPINE1

Column: 12964_2020_624_MOESM3_ESM.docx-0-TP53
Caption: by dysregulated miRNAs in human subjects with MetS are listed in Supplementary Material (Table **2s**)  Additional file 2: Table S2
Genes (9): TSC1 ZFP36L1 TRPM8 TRAF3IP2 TSC2 TRPM7 TRPV4 ZFP36L2 TRAF3IP3

Column: 12964_2020_624_MOESM4_ESM.docx-0-AKT3
Caption: SA-genes. The common dysregulated miRNAs targeted SA genes are listed in Supplementary Material (Table **3s**)  Additional file 3: Table S3
Genes (9): CCNE2 BTRC CALM3 CCND3 CCND1 ATM CALM1 CALML4 CCND2

Column: 12964_2020_624_MOESM4_ESM.docx-0-CDK6
Caption: SA-genes. The common dysregulated miRNAs targeted SA genes are listed in Supplementary Material (Table **3s**)  Additional file 3: Table S3
Genes (9): FOXO1 FBXW11 E2F5 ETS1 HIPK3 FOXO3 CDKN1A E2F3 CHEK1

Column: 12964_2020_624_MOESM4_ESM.docx-0-HLA-A
Caption: SA-genes. The common dysregulated miRNAs targeted SA genes are listed in Supplementary Material (Table **3s**)  Additional file 3: Table S3
Genes (9): HUS1 LIN52 ITPR2 IGFBP3 KRAS MAPK14 MAPK1 LIN54 MAP2K6

Column: 12964_2020_624_MOESM4_ESM.docx-0-MDM2
Caption: SA-genes. The common dysregulated miRNAs targeted SA genes are listed in Supplementary Material (Table **3s**)  Additional file 3: Table S3
Genes (9): NRAS PIK3R3 NFATC2 PPP1CC PIK3CA PIK3R1 PIK3CB PPP3CB PPP1CB

Column: 12964_2020_624_MOESM4_ESM.docx-0-PPP3R2
Caption: SA-genes. The common dysregulated miRNAs targeted SA genes are listed in Supplementary Material (Table **3s**)  Additional file 3: Table S3
Genes (9): RAD50 RBL1 RAD1 RBBP4 SERPINE1 SIRT1 TGFB2 PTEN SMAD2

Column: 12964_2020_624_MOESM4_ESM.docx-0-TGFBR1
Caption: SA-genes. The common dysregulated miRNAs targeted SA genes are listed in Supplementary Material (Table **3s**)  Additional file 3: Table S3
Genes (6): TGFBR2 TSC1 ZFP36L1 TP53 TRPM7 ZFP36L2
